Paper: PMC5976649
Gene lists read by software from the paper's tables and supplementary files (Rummagene). Names were converted to human gene symbols, whatever the organism studied; row order is not kept.

Column: 41598_2018_26533_MOESM2_ESM.xlsx-1_Polysomal_Cyclopamine_X_DMSO-Unnamed_1
Caption: (p-value ≤ 0.05), when cells were treated with purmorphamine and cyclopamine, respectively (Supplementary Table **S1**)  Table Supplementary S1
Genes (223): ACAT2, ACLY, ACSS2, ADRA1B, AJUBA, AKNAD1, ALDOC, ANGPTL1, ANKRD30BL, ANLN, ARHGAP11A, ARL16, ATAD2, ATAD5, ATP10D, ATP5MF, ATP7B, AURKB, BARD1, BHLHE40, BUB1B, C10orf143, C17orf107, C1QTNF2, C4orf46, CCDC15, CCNA2, CCNE2, CDC45, CDC6, CDC7, CDCA2, CDCA3, CDCA5, CDCA8, CDK1, CDK2, CDKN3, CENPA, CENPH, CHAF1A, CHAF1B, CHCHD5, CHST6, CIMIP2B, CKAP2L, CKS2, CLHC1, CLSPN, CMTM7, COMMD6, COMP, CYP51A1, DEPDC1, DEPDC1B, DHCR24, DHCR7, DLK2, DMKN, DONSON, DRC11, DSN1, DTL, E2F1, E2F2, EBP, ERG28, ESCO2, FADS1, FADS2, FAM111B, FANCD2, FANCI, FASN, FBXO24, FDFT1, FDPS, FIRRM, FKBP4, GCKR, GDPD1, GINS2, GNG2, GNG5, GRIN2D, H2BC26, H4C3, H4C8, HASPIN, HELLS, HES6, HEXIM2, HIGD2A, HJURP, HMGA1, HMGCR, HMGCS1, HSD17B12, HSD17B7, HSD17B8, HYAL1, IDI1, IL21R, INKA2, INSIG1, ITPR2, KCND3, KIF11, KIF15, KIF18A, KIF24, KLHL24, KLRF1, KNL1, KRT15, KRT34, LDLR, LIPG, LMNB1, LRATD2, LYNX1, MAD2L1, MCM10, MCM5, MCM6, MCM8, MELK, MND1, MSMO1, MT1F, MT1M, MVD, MVK, MXD3, MYBL2, NCAPG, NCAPG2, NCAPH, NCR3LG1, NDC80, NDUFA3, NDUFV2, NEK8, NEURL1B, NHP2, NPC1, NSDHL, NUF2, NUSAP1, OLR1, ORC1, ORC6, OSBPL8, P2RX7, PANK3, PBK, PCLAF, PCSK9, PDSS1, PILRA, PKIA, PLCB2, PLK4, PNPLA3, PODXL, POLE2, PRIM1, PRRG4, PTTG1, RAB11FIP1, RAC3, RAD51, RDH11, RFC3, RIBC2, RIMS3, RMI2, RNASEH2A, RPS28, RRM2, SC5D, SCD, SGO2, SH3BGRL3, SHCBP1, SKA1, SKA3, SLC2A14, SLC2A6, SLC30A1, SLCO4C1, SMIM10L2B, SNAI3, SPAG5, SPC24, SPC25, SQLE, STARD4, SVEP1, TDRKH, TICRR, TM7SF2, TMEM100, TMEM158, TMEM97, TNFSF9, TOP2A, TROAP, TSC22D3, TTK, TYMS, UBE2C, UNC13A, VWF, WDR62, WDR76, ZFP28, ZNF367, ZNF414, ZNF492, ZNF653, ZNF92, ZWILCH

Column: 41598_2018_26533_MOESM2_ESM.xlsx-3_Free_Cyclopamine_X_DMSO-Unnamed_1
Caption: (p-value ≤ 0.05), when cells were treated with purmorphamine and cyclopamine, respectively (Supplementary Table **S1**)  Table Supplementary S1
Genes (128): ABCA8, ABCC10, ABCF2, AKAP17A, AKR7A2, ALDH1A3, ALG13, ANAPC10, ARHGEF2, ARL2BP, ASH2L, ASNSD1, ATIC, BBS2, BCHE, BKGD, BLMH, C1D, C1GALT1C1, C2orf76, CAT, CCDC43, CCNDBP1, CDADC1, CDC14A, CDC50A, CENPS, CEP72, CEP85L, CERS6, CGGBP1, CHCHD7, CLCN3, CLPX, COPB1, CRY2, DEDD, DHRSX, DOP1B, DTWD2, DUSP16, ELP3, EMG1, EPHX1, FBXL3, FBXO30, FER, FERRY3, GALK2, GASK1B, GNG12, GPR180, GRK4, H2BC15, HDAC5, HNRNPAB, HTATSF1, IFIT2, IL6, ING2, KLF3, KREMEN1, LARP1B, LRP11, MARK2, MCMDC2, METTL13, MGP, MKS1, MON2, MRPL48, MSMO1, MTUS1, MUC16, NCKAP5, ODF2L, PARP2, PERP, PHLPP2, PIGU, PODXL, POLR3B, PPID, PPP1R7, PRDX1, PRNP, PRPF8, PRTFDC1, PSMC3, PSMG1, PTGFRN, PTPDC1, RABGAP1L, RANBP9, RBAK, RPAP2, RRP36, RSPRY1, SHPRH, SLC35H1, SLC7A11, SLF1, SPCS1, SQLE, THSD4, TJAP1, TMEM41A, TMEM60, TNFSF9, TNRC6C, TRAPPC13, TRAPPC2B, TTC9C, UBXN8, UNK, UQCC6, USP1, USP24, USP38, WDR27, ZBTB18, ZCCHC2, ZDBF2, ZNF281, ZNF32, ZNF428, ZNF562, ZSWIM6

Column: 41598_2018_26533_MOESM2_ESM.xlsx-4_Free_Purmorphamine_X_DMSO-Unnamed_1
Caption: (p-value ≤ 0.05), when cells were treated with purmorphamine and cyclopamine, respectively (Supplementary Table **S1**)  Table Supplementary S1
Genes (236): AAK1, ABCA5, ABCA8, ABCB1, ABCC10, ACACB, ADAM22, ADGRG2, AFF2, AGPAT3, AK5, AKAP17A, ANGPT2, ANK2, ANP32B, ARFGEF1, ARHGAP18, ARHGEF2, ARL4A, ASCC1, ASH2L, ASPM, ASXL3, ATG2B, ATP5MK, BAZ2B, BBS2, BRD8, BZW2, C1GALT1C1, C1orf141, C5orf22, C9orf72, CADPS2, CATSPERE, CCDC32, CCT5, CDADC1, CDH19, CEP85L, CGGBP1, CIBAR1, CNKSR2, COL12A1, COPB1, CPQ, CREB3L2, CSMD1, DGKB, DGKG, DHRS3, DNAAF2, DNAH8, DNAH9, DUSP16, DUT, ECHDC2, EMG1, ENPEP, EPC1, ESR1, ESRRG, ETFDH, ETV1, EYS, FAM199X, FAT3, FBXO28, FEM1B, FEZ1, FOXN3, FREM2, FSIP2, GALNT5, GASK1B, GLRA3, GPR180, GTF3C3, HADHA, HELZ, HFM1, HGF, HHIP, HNRNPUL2, HOXC8, HSCB, HTR4, IFIT2, INSIG1, IQGAP2, KALRN, KIAA1958, KIDINS220, KIF26B, KLF3, KLHL31, LANCL1, LGR4, LINS1, LRATD1, LRP1B, LRRC7, LRRK2, MAT2A, MATN2, MCC, MCM9, METTL13, METTL25, MFAP1, MGAM, MGP, MID1, MIOS, MMS22L, MRAS, MRPL35, MRPL9, MTMR6, MTNAP1, MVD, MYLK, NADK2, NEBL, NFXL1, NPAS3, NRK, NSL1, NTRK2, NUP210L, OARD1, ODF2L, PABIR3, PARP1, PAX6, PCID2, PDE7A, PDGFD, PEAR1, PERP, PGBD2, PIK3CA, PLCG1, PLD1, PLEKHA3, PLXDC2, PMP22, POFUT3, PPFIA2, PPM1L, PPP2R3C, PRKAA1, PRKD1, PRRG1, PRTFDC1, PSMD11, PTAR1, PTPDC1, PTPN2, PTPRB, PTPRZ1, PZP, QRICH1, RABGAP1L, RASGRP3, RASSF8, RELN, RESF1, RFX3, RIPK2, RNF41, RPL36AL, RTKN2, SAR1B, SCN2A, SERGEF, SGO2, SHOC1, SIMC1, SLC20A2, SLC24A1, SLC39A8, SLC44A2, SLC5A12, SLC7A11, SLF1, SMC2, SNCAIP, SP4, SPECC1, SPRED1, SPRY1, SREK1, SREK1IP1, SRPK1, ST6GALNAC3, STK40, SULT1C2, SV2C, TAB3, TAFA2, TBC1D9, TCF20, TECRL, TENM4, TENT4B, TGM2, THRA, TICRR, TMEM131, TMEM132B, TMEM260, TNFSF15, TNKS, TPBG, TPRG1, TRIM32, TRMT13, TSPAN2, TTC5, TTF2, TTLL7, TTN, TUBGCP4, TYW3, UBAP2L, UBE3B, USP12, VAMP3, WDR37, XPO4, YTHDF3, ZMYM3, ZNG1A, ZNHIT6, ZRANB3

Column: 41598_2018_26533_MOESM4_ESM.xlsx-DMSO_vs_Cyclopamine-Unnamed_1
Caption: p-value < 0.05, with Falso discovery rate (FDR) statistical analysis also included (Supplementary Table **S4**)  Table Supplementary S4
Genes (749): A4GALT, AAK1, ABCA8, ABCD4, ABCF2, ABHD2, ABHD3, ACAD8, ACADM, ACER2, ACSS1, ACSS3, ACTN1, ADCK2, ADTRP, AGER, AHSA1, AIDA, AIF1L, AK5, AKAP17A, AKTIP, ALG11, ALG12, ALG13, ALG6, ALYREF, AMOT, AMPD3, ANAPC1, ANAPC5, ANGPT2, ANKZF1, APOBEC3C, APOM, ARHGEF2, ARHGEF25, ARHGEF26, ARHGEF4, ARID2, ARL15, ARL2BP, ARL4A, ARL6, ARMCX5, ASNSD1, ASPA, ASTE1, ATAD1, ATG16L2, ATG4B, ATN1, ATP23, AUH, AURKA, AURKB, AVIL, BAZ2B, BBS2, BCR, BDKRB1, BDNF, BLMH, BMAL1, BOLA1, BRK1, BTBD19, BTN3A2, BUB3, BZW2, C10orf88, C19orf44, C1GALT1C1, C1orf53, C21orf58, C2CD2, C2orf76, C6orf120, C6orf132, C8orf34, CACNB3, CACUL1, CADPS2, CAPN10, CAPS, CAPS2, CAT, CCDC136, CCDC15, CCDC150, CCDC32, CCDC74A, CCL28, CCNA2, CCNDBP1, CCNT1, CCT5, CD40, CDC25C, CDC6, CDH6, CDK5R1, CDK5RAP1, CDPF1, CEP85L, CERS4, CES2, CETN3, CFD, CGGBP1, CH25H, CHI3L2, CINP, CIT, CKAP2L, CLASRP, CLCN6, CLDND1, CMC1, CMKLR1, CNKSR2, CNNM4, CNRIP1, COASY, COIL, COLEC10, COMMD3, COPB1, COPS7B, COQ7, CPQ, CREB3L1, CRTC2, CRYM, CTSZ, CUTA, CYB5A, CYB5R5, DACT3, DAW1, DCAF15, DCPS, DEDD, DEK, DGCR6, DGKA, DHRSX, DIPK1A, DLGAP5, DNAAF10, DNAAF11, DNAH10, DNAJA4, DNHD1, DNM3, DOCK6, DOK6, DPAGT1, DPT, DPY19L2, DTNB, DTWD2, DTX3L, DUSP16, DUSP22, DUSP4, DZIP1L, EAPP, ECHDC2, EDNRA, EEPD1, EFNA4, EID2, EIF3J, ELF4, ELP5, EMB, EMC1, EN1, ERCC6L, ERG, ERICH2, ERO1B, ESCO2, ETAA1, ETV3, ETV4, EVI2A, EWSR1, EXOSC3, EXOSC5, FAM133B, FAM149A, FAM174A, FAM193B, FAM199X, FAM217B, FAM50B, FANCD2, FAR2, FASTK, FAT3, FBXO17, FBXO30, FBXO43, FEM1B, FEZ1, FHAD1, FHOD1, FITM2, FKBP5, FKBPL, FKTN, FOXJ2, FOXN3, FOXRED1, FTL, FUZ, GABPB2, GALK1, GALK2, GALNT16, GALNT5, GASK1B, GATA6, GATAD2B, GDI1, GEMIN4, GGH, GLCCI1, GLE1, GLI1, GLI2, GLRX, GLYATL2, GNB5, GNG12, GNPNAT1, GOLGA8R, GOLPH3L, GPAM, GPR173, GPR180, GPRASP1, GRIK2, GRK4, GSR, GTPBP1, GYPE, HACD4, HAUS5, HDAC3, HDAC6, HEATR4, HERC3, HGF, HHIP, HMGB2, HMGN5, HNRNPA1L2, HOXB4, HOXC8, HOXD9, HPS6, HS6ST1, HSBP1L1, HSD17B10, HSD17B6, HSPB6, HTR1F, ICAM2, IFI44, IFIT2, IFT70A, IFT74, IL15RA, IL18R1, IL7, ING5, INO80E, INPP5K, INTS15, IQGAP3, ITFG1, ITGA7, IWS1, JADE3, JPH2, KAT14, KAT2A, KAT2B, KCNJ8, KDM6B, KHDRBS3, KIAA1191, KIAA1958, KIF20A, KIF24, KIF26B, KIF9, KLF11, KLF3, KLHDC8B, KLHL15, KLHL17, KLHL18, KLHL4, KLHL41, KRABD4, L2HGDH, L3HYPDH, LAMC2, LAMTOR1, LANCL1, LAYN, LBX2, LCA5L, LIN7A, LINS1, LIPT1, LNP1, LNX1, LNX2, LRCH2, LRP11, LRRC23, LRRC51, LRRC69, LRRK2, LURAP1, LYPLA2, LZTFL1, MACROD1, MAN1A1, MANSC1, MAT2A, MB21D2, MCC, MCOLN2, MCRS1, MCU, ME3, MED4, MEGF9, MEOX2, MFAP1, MGP, MIB2, MIDN, MINAR1, MIOS, MIPEP, MIS12, MLLT1, MMD, MMUT, MOGS, MPP2, MRAS, MRPL15, MRPL48, MRPL9, MRPS18A, MRPS22, MRPS28, MRPS5, MSANTD2, MSR1, MSX1, MTA3, MTHFSD, MTMR12, MTNAP1, MUS81, MYBL2, MYH1, MYLIP, MYO5A, MYOM1, NAALADL1, NAB2, NADK2, NALF1, NAP1L5, NASP, NCAM2, NCAPD3, NCBP1, NCOA5, NDUFB5, NEFM, NEIL2, NEURL4, NFXL1, NINJ1, NIP7, NKAPL, NLN, NLRX1, NME3, NME6, NMI, NOC4L, NOP9, NPAT, NPRL3, NSL1, NSRP1, NUBPL, NUDT13, NUDT17, NUDT22, NUP188, NUS1, OAF, ODF2L, OLFM2, OLFML1, OMD, ORMDL1, OSR2, PABPC4L, PAFAH2, PAQR8, PARD6A, PARP12, PARP16, PARVB, PC, PCLAF, PCYOX1, PDE3A, PDE7A, PDGFD, PDLIM1, PDRG1, PEAR1, PELI1, PENK, PER2, PERP, PFAS, PFKFB3, PFKM, PFN1, PGF, PHAF1, PI4KA, PIAS3, PIGA, PIGK, PIGZ, PIM2, PIMREG, PIP5K1C, PIWIL2, PLCD4, PLCG1, PLEKHA3, PLEKHH3, PLEKHO2, PLK4, PNMA8B, POFUT3, POGLUT3, POLD4, POLE, PPIE, PPP1R16A, PPP1R7, PRC1, PRDM1, PRDM8, PRDX1, PRELID3A, PRG4, PRIM1, PRNP, PRPF19, PRPF8, PRR5, PSMA5, PSMA6, PSMB9, PSMC3, PSMC3IP, PSMD11, PSMG1, PTDSS2, PTGFRN, PTPDC1, PTPN2, PTPRB, PTPRR, PTPRU, PTRHD1, PUSL1, PYGO2, QRICH2, QSOX1, RAB11FIP5, RAB4A, RABGAP1L, RALGAPA1, RANBP9, RASSF1, RASSF8, RBIS, RBM10, RBM7, RCBTB2, RDH14, RELN, RER1, RESF1, RFESD, RFFL, RFX3, RGN, RHOG, RHOT2, RIBC1, RILPL2, RINT1, RNASEL, RNF103, RPAIN, RPP25, RPP25L, RRAGB, RRN3, RRP36, RSPRY1, RSRP1, RTP4, RWDD2B, S100A2, S1PR2, SAMD1, SAP30, SCAMP5, SCML1, SDCBP2, SECTM1, SEH1L, SELENOF, SERGEF, SERPINB9, SETMAR, SFXN5, SGO2, SHCBP1, SHLD2, SHLD3, SIK3, SKIDA1, SLC13A4, SLC16A7, SLC1A3, SLC1A7, SLC24A1, SLC25A11, SLC29A4, SLC2A5, SLC35B3, SLC38A5, SLC39A3, SLC39A6, SLC41A1, SLC4A1AP, SLC7A11, SLF1, SLFN11, SMAD1, SMCR8, SMIM11, SMIM8, SMTN, SNAPC4, SNCAIP, SP4, SPCS1, SPESP1, SREK1, STAC, STARD3, STARD9, STK36, STMP1, STPG1, STRIP1, SULT1A1, SURF2, SYS1, TAF11, TAP2, TAPT1, TATDN2, TBC1D25, TBCCD1, TCAF1, TCEANC, TCTN2, TENT4B, TET2, TFAP4, TFB1M, TGFB2, TGFB3, TGM2, THAP6, THEMIS2, THRA, THSD4, TICRR, TIMM22, TIPE3, TMED9, TMEM11, TMEM130, TMEM186, TMEM220, TMEM223, TMEM240, TMEM260, TMEM41A, TMEM51, TMEM60, TMSB15B, TNFRSF21, TNFSF9, TNRC6C, TOE1, TP53I11, TPBG, TPK1, TRAPPC13, TRAPPC2B, TRHDE, TRIM66, TRMT13, TRPC4AP, TRPV4, TSPAN5, TSPYL4, TSTD2, TTC38, TTC5, TTC9C, TTN, TTYH3, TUBGCP4, TUT1, TWF1, TWF2, UAP1L1, UBA3, UBAC2, UBALD2, UBAP2L, UBE3B, UBOX5, UBQLN4, UCKL1, UFL1, UGDH, UNC45A, UNK, UNKL, URB2, URM1, USP24, VAMP8, VAPA, VAX2, VPS29, VPS37D, VWCE, WASF1, WDR25, WDR45B, WDR76, WNK4, WRNIP1, WTIP, XKR6, XRCC1, YAE1, YPEL1, YPEL3, ZBED8L, ZBTB24, ZBTB26, ZBTB46, ZC3H3, ZC3H8, ZCCHC2, ZDBF2, ZFP91, ZIK1, ZMIZ2, ZNF112, ZNF14, ZNF141, ZNF185, ZNF200, ZNF219, ZNF221, ZNF250, ZNF266, ZNF267, ZNF282, ZNF283, ZNF3, ZNF32, ZNF324B, ZNF345, ZNF350, ZNF382, ZNF410, ZNF432, ZNF440, ZNF443, ZNF480, ZNF493, ZNF512B, ZNF517, ZNF521, ZNF540, ZNF554, ZNF559, ZNF562, ZNF572, ZNF576, ZNF606, ZNF616, ZNF622, ZNF699, ZNF701, ZNF703, ZNF76, ZNF783, ZNF793, ZNF862, ZNF90, ZRSR2, ZSCAN20, ZW10, ZXDC

Column: 41598_2018_26533_MOESM4_ESM.xlsx-DMSO_vs_Purmorphamine-Unnamed_1
Caption: p-value < 0.05, with Falso discovery rate (FDR) statistical analysis also included (Supplementary Table **S4**)  Table Supplementary S4
Genes (1774): A4GALT, AAK1, ABCA12, ABCA3, ABCA5, ABCA8, ABCB9, ABCC10, ABCD4, ABCF2, ABHD11, ABHD12, ABHD17C, ABHD3, ACAA2, ACACB, ACAD8, ACBD5, ACCS, ACE, ACER2, ACP6, ACSF2, ACSL5, ACSM3, ACSS1, ACSS3, ACTMAP, ACTR6, ADAMTS14, ADAMTSL3, ADCK1, ADCY1, ADGRF3, ADGRF5, ADHFE1, ADNP, ADSL, ADTRP, AFF2, AGAP6, AGBL5, AGPAT3, AGPAT4, AIDA, AK5, AK9, AKAP1, AKAP17A, AKAP6, AKTIP, ALDH4A1, ALDH5A1, ALG1, ALG6, ALS2CL, ALYREF, AMOT, AMPD3, ANAPC1, ANGEL1, ANGPT1, ANGPT2, ANK1, ANK2, ANK3, ANKRD36C, ANKRD40, ANKRD49, ANO8, ANP32B, ANXA2R, ANXA3, APBA2, APOL4, APOLD1, AR, ARAP3, ARFGEF1, ARFGEF2, ARFIP2, ARHGAP18, ARHGAP21, ARHGEF11, ARHGEF2, ARHGEF25, ARHGEF26, ARHGEF4, ARHGEF40, ARHGEF9, ARID2, ARL10, ARL15, ARL4A, ARL4D, ARL5B, ARL6, ARMC7, ARMCX5, ARNT2, ARRB1, ARSD, AS3MT, ASB6, ASB7, ASCC1, ASH2L, ASPA, ASPM, ASTE1, ATAD1, ATF7, ATF7IP, ATG2B, ATG4A, ATG4B, ATL1, ATOSA, ATOSB, ATP13A1, ATP1B1, ATP5MK, ATP6V0E2, ATP8B3, ATPSCKMT, AUH, AVIL, AXIN2, B3GALT2, B4GALNT1, B4GALT6, B9D2, BACH2, BANK1, BAZ2B, BBS12, BBS2, BBS4, BBS5, BCAM, BCDIN3D, BCR, BDH1, BDH2, BDKRB1, BDNF, BDP1, BHLHE41, BHMT, BIN3, BLM, BLOC1S5, BMAL1, BMP4, BMP6, BOD1L1, BORCS5, BRCA2, BRD8, BRF1, BRMS1L, BTBD19, BTD, BTG3, BTN3A2, BZW2, C10orf88, C12orf60, C17orf75, C19orf44, C1GALT1C1, C1orf159, C1orf53, C1orf56, C2, C21orf58, C2CD2, C2orf76, C3orf18, C5orf22, C6orf120, C6orf132, C8orf34, C9orf72, CA12, CA5B, CAB39L, CABLES1, CACNB3, CACUL1, CADPS, CADPS2, CALCRL, CAMK1D, CAMKMT, CAND2, CAPN5, CAPS2, CARD16, CASP10, CAT, CAVIN4, CCAR2, CCDC102A, CCDC102B, CCDC110, CCDC13, CCDC136, CCDC138, CCDC181, CCDC28A, CCDC32, CCDC71, CCDC73, CCDC81, CCDC87, CCNA2, CCNDBP1, CCNT2, CCP110, CCT5, CCT6B, CCZ1B, CD163L1, CD274, CDC23, CDC25C, CDC42SE2, CDCA7L, CDH6, CDIP1, CDK15, CDK17, CDK2, CDK20, CDK2AP2, CDKL1, CDKN2C, CDNF, CELSR1, CELSR2, CELSR3, CENPC, CENPK, CEP131, CEP41, CEP44, CEP63, CEP78, CEP85L, CETN3, CFAP184, CFAP69, CFAP96, CFD, CFH, CFI, CGGBP1, CHD1, CHD8, CHMP7, CHRAC1, CHRDL1, CHRNE, CHST12, CHST14, CHSY3, CHTF18, CIBAR1, CINP, CIT, CKAP2L, CKLF, CLCN6, CLDND1, CLGN, CLPB, CLYBL, CMKLR1, CMSS1, CMTM1, CMTM4, CMYA5, CNKSR2, CNNM4, CNOT9, CNRIP1, CNTN3, CNTNAP3B, COASY, COIL, COL11A2, COL21A1, COL27A1, COL4A5, COL6A2, COL6A6, COLEC10, COLGALT2, COMMD9, COPB1, COPS7B, COQ10A, COQ5, CORO2A, CORO6, COX10, COX16, CPM, CPNE3, CPQ, CPSF4L, CPXM2, CRADD, CREB3L1, CRELD1, CRLF3, CRYL1, CRYM, CSGALNACT1, CSMD2, CSPG4, CSTF2, CUBN, CUEDC2, CUL7, CUL9, CUTA, CWF19L1, CXCL6, CYFIP2, CYP11A1, CYP19A1, CYP2R1, CYP7B1, CYRIA, D2HGDH, DAB1, DACT3, DAGLA, DAPK2, DAW1, DCHS1, DCLRE1A, DCLRE1B, DCPS, DCTN1, DDIT4L, DDO, DDX19B, DDX55, DENND2A, DENND2B, DENND2C, DENND3, DEPDC1B, DEPDC4, DFFB, DGAT2, DGKA, DGLUCY, DHRS3, DHRS4L2, DHRSX, DHX16, DHX30, DHX38, DIABLO, DIAPH1, DIAPH3, DLG3, DLG4, DLGAP5, DMAC2L, DMKN, DNAAF1, DNAAF2, DNAH1, DNAH10, DNAH11, DNAH17, DNAH5, DNAJA4, DNAJC12, DNASE1L3, DNASE2, DNER, DNHD1, DNM3, DOCK6, DOK6, DONSON, DPAGT1, DPT, DPY19L3, DPY19L4, DPYSL4, DRC11, DRC8, DSCC1, DSEL, DSG2, DTNB, DTWD2, DTX3L, DTX4, DUSP16, DUSP19, DUSP22, DUSP4, DUT, DVL3, DXO, DYNC1I2, DZIP1L, E2F2, E2F5, E2F8, EAF1, EAPP, ECHDC2, EDEM1, EDNRA, EDNRB, EEF1AKMT2, EEPD1, EFHC1, EFNA4, EFR3B, EHHADH, EIF2B4, ELL, ELOVL2, ELP2, ELP5, EMB, EMC10, EME1, EML6, ENPP1, ENPP4, ENSA, ENTPD5, EPB41L4B, EPC1, EPHA2, EPHA4, EPHB3, EPM2AIP1, ERAP1, ERAP2, ERCC6L, ERG, ERG28, ERI2, ERICH2, ERLIN2, ERN1, ERO1B, ERP44, ESYT3, ETAA1, ETFDH, ETNK1, ETS2, ETV1, ETV3, ETV4, EWSR1, EXOC3, EXOSC3, F2R, F8, FADS2, FAM107B, FAM131A, FAM13C, FAM149A, FAM151B, FAM161A, FAM161B, FAM162B, FAM174A, FAM193A, FAM199X, FAM217B, FAM227B, FAM228A, FAM234B, FAM50B, FAM76A, FAM78A, FAM91A1, FANCD2, FANCF, FANCG, FAR2, FASTK, FAT3, FAT4, FBLN7, FBXL14, FBXO17, FBXO27, FBXO28, FBXO3, FBXO30, FBXO34, FBXO44, FBXO45, FBXO46, FEM1B, FES, FEZ1, FGF14, FGFR2, FHAD1, FHOD1, FILIP1, FITM2, FKBP15, FKBP1B, FKBP5, FKBPL, FKRP, FKTN, FLVCR2, FMO3, FMO5, FMR1, FNDC5, FNTA, FOSB, FOXD1, FOXM1, FOXN3, FOXO1, FOXO4, FOXP4, FOXRED1, FPGS, FRMPD1, FUBP3, FUZ, G3BP2, GAB3, GABBR1, GADD45A, GALC, GALK1, GALNT13, GALNT5, GAREM1, GASK1B, GATA2, GATA6, GATAD2B, GBA2, GBP4, GCH1, GCKR, GCNA, GCNT4, GDPD5, GEMIN4, GFER, GHDC, GHR, GIPC2, GIT2, GK, GKAP1, GLB1L, GLCCI1, GLDC, GLE1, GLI1, GLI2, GLRB, GLYATL2, GNB5, GNG2, GOLGA7, GOLGB1, GOLM1, GOLPH3L, GON7, GPAM, GPER1, GPKOW, GPLD1, GPR180, GPR39, GPR85, GPRASP1, GPRASP3, GPRC5C, GRIA3, GRIK2, GRIN2A, GRK4, GSTCD, GSTO2, GTF2F1, GTF3C1, GTF3C2, GTF3C3, GZF1, HACD2, HACD4, HADHA, HAPLN3, HAPSTR1, HAS3, HASPIN, HDAC3, HDAC6, HDAC8, HEATR4, HELZ, HEMK2, HEPH, HERC3, HERC5, HERC6, HEXIM2, HFE, HGF, HHIP, HIP1R, HK2, HKDC1, HLA-DMA, HLCS, HMGCS1, HMGN3, HMGN5, HNRNPH1, HNRNPM, HOXA5, HOXC4, HOXC8, HOXD8, HPS3, HPS6, HPSE, HS6ST1, HSCB, HSD17B10, HSD17B6, HSP90AA1, HSPA1A, HSPA4L, HTR2B, HYLS1, ICAM2, IFI44, IFIT2, IFRD1, IFT172, IFT70A, IFT70B, IFTAP, IGDCC4, IGSF10, IKZF2, IL15, IL15RA, IL16, IL20RA, IL33, IL33R, IL36R, IL7, ING5, INKA2, INO80D, INO80E, INPP5F, INPP5K, INTS15, IQCB1, IQGAP2, IQGAP3, IQSEC2, IRAG1, IRS1, IRX1, IST1, ITFG1, ITGA10, ITGA7, ITGA9, ITGB7, ITIH5, ITPKB, ITPRIP, IWS1, JAM2, JARID2, JUP, KALRN, KANK1, KAT14, KAT2A, KAT2B, KATNB1, KBTBD6, KCNA1, KCNJ12, KCNJ8, KCNMB3, KCTD17, KCTD7, KDM2B, KDM8, KIAA0825, KIAA0930, KIAA1217, KIAA1549, KIAA1614, KIAA1958, KIDINS220, KIF16B, KIF20A, KIF21A, KIF24, KIF26B, KIFBP, KIT, KLF11, KLF3, KLF5, KLHDC2, KLHL15, KLHL18, KLHL27, KLHL35, KLHL4, KNOP1, KRABD1, KRABD4, KSR1, KY, L2HGDH, L3HYPDH, LAMB1, LANCL1, LARS2, LAYN, LCA5L, LCTL, LDLR, LETM1, LGALS9, LGI2, LIAT1, LIN52, LIN7A, LINS1, LIPE, LIPG, LIPT1, LMO3, LNPEP, LNX1, LNX2, LPAR6, LPIN1, LRCH2, LRP11, LRP3, LRP4, LRPPRC, LRRC2, LRRC20, LRRC23, LRRC39, LRRC51, LRRC75A, LRRC8B, LRRCC1, LRRIQ3, LRRK2, LSG1, LTBP4, LTN1, LYN, LYRM7, LZTFL1, MADD, MAGEH1, MAGOH, MAN1C1, MANSC1, MAP10, MAP2K4, MAP3K12, MAP3K15, MAP7D2, MAPK10, MAPKBP1, MAT2A, MATN2, MATN3, MB21D2, MBOAT7, MCC, MCF2L, MCM8, MCM9, MCOLN2, MCRS1, MDC1, MDGA1, MDH2, MECP2, MED11, MED12L, MED27, MEGF9, MEIOC, MEOX2, METTL22, METTL25, METTL2B, METTL4, MFAP1, MFSD12, MFSD2A, MFSD6, MGARP, MGP, MIA2, MICAL3, MINAR1, MINDY1, MIOS, MIPEP, MIS12, MIS18A, MLLT1, MMD, MMP19, MMRN2, MMS22L, MMUT, MOGS, MORC4, MORN3, MOSPD2, MPC1, MPDZ, MPHOSPH10, MRAS, MREG, MRGPRF, MRI1, MRPL38, MRPL9, MRPS22, MRPS28, MRPS30, MRPS5, MSR1, MSRB1, MSX1, MTA3, MTF2, MTHFSD, MTMR12, MTMR6, MTNAP1, MUS81, MYBL1, MYCBP, MYCBPAP, MYH1, MYH11, MYH13, MYLIP, MYLK, MYO5A, MYOM1, MYOM3, MYPN, MZF1, NAA80, NAAA, NAALADL1, NAB2, NADK, NADK2, NAP1L5, NAPG, NCALD, NCAM2, NCOA5, NCOR1, NDEL1, NDRG4, NDUFA11, NDUFAF6, NDUFS2, NEK9, NEMP1, NEMP2, NES, NEU3, NFXL1, NGLY1, NICN1, NINJ1, NINJ2, NIP7, NIPSNAP3A, NKRF, NKTR, NLGN1, NLRC5, NLRP1, NLRX1, NME6, NMI, NOC3L, NOC4L, NOL4L, NOL8, NOP9, NOSTRIN, NOTCH1, NOTCH3, NPAT, NPHP1, NPR2, NPRL3, NR1H3, NR3C2, NRBP2, NRCAM, NRK, NRXN2, NSL1, NSUN4, NTM, NTNG2, NTRK2, NUBP1, NUBPL, NUDCD1, NUDT13, NUDT19, NUDT6, NUP214, NUP43, NUS1, NXT1, NXT2, OAF, OARD1, OAS1, OAS2, OBSCN, ODF2L, OGFRL1, OGN, OMA1, ORC3, ORMDL1, OSER1, OSGEPL1, OTUD6B, OTULINL, P2RX7, P3H2, P4HTM, PABIR3, PABPC4L, PABPC5, PACSIN2, PAG1, PAQR3, PAQR8, PARP1, PARP16, PARS2, PARVB, PATZ1, PAX6, PBDC1, PC, PCBD2, PCDHB3, PCDHGB6, PCDHGC3, PCDHGC5, PCID2, PCOLCE2, PCSK5, PCSK6, PCSK9, PCYOX1, PCYT2, PDCD1LG2, PDCL, PDE10A, PDE3A, PDE7A, PDGFD, PDGFRL, PDIK1L, PDK2, PDK3, PDLIM4, PDP2, PDPN, PEAR1, PELI1, PELI3, PENK, PERP, PEX11A, PEX3, PEX5, PEX6, PEX7, PFAS, PFKFB2, PFKFB3, PFKM, PGAP2, PGAP3, PGAP4, PGBD2, PGF, PGGHG, PGM5, PHAF1, PHKG1, PHLDB3, PI4KA, PIAS3, PIGA, PIGB, PIGK, PIGL, PIGZ, PIH1D2, PIK3CA, PIK3R4, PIMREG, PITHD1, PITX2, PIWIL2, PIWIL4, PKD2L2, PKNOX2, PLAG1, PLCB3, PLCB4, PLCD1, PLCD4, PLCG1, PLCXD1, PLD1, PLEKHA3, PLEKHG1, PLEKHG3, PLEKHH2, PLEKHH3, PLEKHO2, PLGRKT, PLK4, PLPP2, PLPPR4, PLS1, PLSCR1, PLXDC1, PLXNA4, PLXNC1, PML, PMM2, PMVK, PNPLA3, PNPLA7, POFUT3, POGLUT3, POLD3, POLD4, POLE, POLG2, POLL, POMK, POP4, POTEF, PPFIA3, PPHLN1, PPM1J, PPM1K, PPM1L, PPP1R13L, PPP1R37, PPP1R7, PPP1R9A, PPP2R3C, PRC1, PRDM1, PRDM15, PRDM8, PRG4, PRICKLE3, PRIM1, PRKAA1, PRKAG1, PRKAR2B, PRKCZ, PRKD1, PRMT2IP, PRMT6, PRMT7, PROSER1, PROSER3, PRR5, PRRG1, PRSS36, PSEN2, PSMA6, PSMB9, PSMC1, PSMC3, PSMD11, PSMG1, PTAR1, PTCH1, PTDSS2, PTGER3, PTGFRN, PTGR3, PTN, PTPMT1, PTPN2, PTPRB, PTPRE, PTPRJ, PTPRN, PTPRQ, PTPRR, PUSL1, PWP2, PYROXD2, QNG1, QPRT, QRICH1, QRICH2, QSER1, QSOX2, RAB11FIP2, RAB11FIP5, RAB14, RAB27B, RAB39B, RAB4A, RAB9B, RABGAP1L, RAD54B, RADIL, RADX, RAET1E, RAG1, RAI1, RALB, RALGAPA1, RALGPS1, RANBP1, RAP1GAP2, RARRES1, RASSF1, RASSF4, RASSF8, RAVER2, RB1CC1, RBIS, RBM10, RBM15, RBM19, RBM23, RBM24, RBM43, RBMX2, RBMXL1, RCBTB2, RCE1, RDH14, RELN, RELT, REPS2, RERG, RESF1, RETREG1, RETREG2, RETREG3, RETSAT, REX1BD, RFFL, RFTN2, RFX1, RFX3, RFX8, RGS12, RHOG, RIBC1, RILPL2, RIN1, RINT1, RIPK2, RIPOR3, RMI2, RNASEL, RNF103, RNF123, RNF150, RNF180, RNF207, RNF212, RNF32, RNF41, ROBO3, ROS1, RPAIN, RPL41, RPP25, RRAGB, RSPH3, RSPH9, RSPO3, RSPRY1, RSRP1, RTCB, RTKN2, RTL5, RTL9, RTN4IP1, RUVBL2, RWDD4, RXYLT1, S100A2, SAMD1, SAMD15, SAMHD1, SAR1B, SARM1, SASS6, SCD, SCLY, SCML1, SCN2A, SDC3, SDHA, SEC14L2, SEC61A1, SEC61A2, SEH1L, SELENOP, SEMA3E, SEMA4B, SEMA6C, SEMA6D, SENP3, SENP8, SEPSECS, SEPTIN6, SERGEF, SERP2, SERPINB7, SERPINB9, SETD1B, SF3B1, SFXN3, SFXN5, SGO2, SGSM2, SH2B1, SH2D4A, SHC4, SHCBP1, SHISA3, SHLD2, SHMT2, SHROOM4, SHTN1, SIAH2, SIGMAR1, SIK2, SIK3, SIL1, SIMC1, SIPA1L2, SIX4, SKIDA1, SLC10A7, SLC12A7, SLC13A4, SLC16A7, SLC1A2, SLC1A3, SLC1A7, SLC20A2, SLC24A1, SLC25A11, SLC25A19, SLC25A22, SLC25A36, SLC26A4, SLC29A1, SLC29A4, SLC2A5, SLC35B3, SLC35B4, SLC35E3, SLC35F2, SLC35G1, SLC38A4, SLC38A5, SLC39A3, SLC39A8, SLC3A1, SLC41A1, SLC43A2, SLC44A2, SLC46A3, SLC48A1, SLC4A11, SLC4A1AP, SLC4A8, SLC7A11, SLC7A14, SLC9A1, SLC9A6, SLC9A9, SLF1, SLFN13, SMAD1, SMARCA2, SMARCE1, SMC2, SMC4, SMCR8, SMIM3, SMOX, SMPD2, SMTN, SMYD5, SNAPC3, SNAPC4, SNCAIP, SNRNP40, SNX16, SNX24, SNX29, SORD, SP110, SP4, SPA17, SPAG8, SPATA13, SPECC1, SPESP1, SPIN4, SPP1, SPRED1, SPRY1, SPTBN4, SREK1, SREK1IP1, SRFBP1, SRGAP1, SRGAP3, SRPK1, SRSF2, SS18, SSBP3, ST3GAL2, ST6GALNAC3, ST8SIA1, STAC, STAG3, STARD13, STARD3, STARD8, STARD9, STK36, STK40, STMP1, STOML1, STON2, STPG1, STRADA, STRBP, STRIP1, STRIP2, STX3, SULT1A1, SUN2, SUPT20H, SUPT6H, SUSD5, SYCP2, SYNE2, SYNGR1, SYNGR2, SYNM, SYS1, SYT14, SYT15, SYTL3, SYTL4, TAB3, TACC2, TACO1, TAF1A, TAF3, TAF5, TAF7L, TAF9B, TAFA5, TAFAZZIN, TAOK1, TAP2, TAPT1, TARBP1, TATDN2, TBC1D17, TBC1D25, TBC1D32, TBC1D9, TBX5, TCAF1, TCEANC, TCF20, TCF21, TCHP, TCTN2, TDP1, TDRD9, TEFM, TENM4, TENT4B, TENT5C, TESK2, TET2, TFAP4, TFB1M, TFEB, TFPT, TG, TGFB2, TGFB3, TGM2, THAP1, THAP10, THAP6, THBD, THEM4, THRA, TIAL1, TICRR, TIFA, TIMM22, TIPE3, TIRAP, TKFC, TLCD2, TLN2, TLR3, TLR6, TM4SF1, TM6SF1, TMCC2, TMEM11, TMEM130, TMEM131, TMEM132A, TMEM132B, TMEM154, TMEM161A, TMEM17, TMEM170B, TMEM179B, TMEM182, TMEM186, TMEM201, TMEM223, TMEM243, TMEM260, TMEM35A, TMEM60, TMLHE, TMOD2, TMPRSS9, TMUB2, TMX2, TMX4, TNFRSF21, TNFSF13, TNFSF13B, TNIP3, TNKS, TNNT2, TNRC6C, TNS3, TOE1, TOPBP1, TOX, TP53I11, TP63, TPBG, TPK1, TRABD2A, TRAF2, TRAF3IP3, TRAK2, TRANK1, TRAPPC13, TRAPPC2, TRAPPC2B, TRERF1, TRIB1, TRIM3, TRIM32, TRIM52, TRIM56, TRIM66, TRIML2, TRMO, TRMT13, TRMT9B, TRNAU1AP, TRPA1, TRPC4AP, TRPM3, TSC2, TSEN54, TSPAN12, TSPAN13, TSPAN2, TSPAN5, TSPYL4, TSTD2, TTC21A, TTC38, TTC5, TTC9C, TTF2, TTLL5, TTLL7, TTN, TUB, TUBA4A, TUBB4B, TUBGCP4, TUSC1, TWF1, TWF2, TWNK, TXNDC16, TXNDC5, TYW2, UBA3, UBAP2L, UBE2G1, UBE2G2, UBE2O, UBE3B, UBQLN4, UBR7, UFL1, UGDH, UNC119, UNC45A, UNK, UPF1, UPP1, UQCC4, URB2, USP12, USP24, USP51, UTP14C, UVSSA, VAMP3, VAMP8, VARS2, VCAM1, VMA12, VMA21, VPS29, VPS37B, VPS39, VRK3, VSIG10, VTA1, VWCE, VWF, WASF1, WASHC5, WBP2, WDCP, WDR17, WDR25, WDR35, WDR36, WDR45B, WDR6, WDR73, WDR76, WDR89, WIPF1, WLS, WNK4, WNT2B, WRNIP1, WTIP, XPO4, XRCC1, XRCC2, XRRA1, YAE1, YDJC, YPEL3, YY1, ZBED8, ZBTB10, ZBTB14, ZBTB20, ZBTB24, ZBTB26, ZBTB37, ZBTB8A, ZC3H12B, ZC3H3, ZC3H8, ZDBF2, ZDHHC3, ZDHHC9, ZFAND2A, ZFHX2, ZFP2, ZFP28, ZFP37, ZFP69, ZFP91, ZFYVE28, ZIK1, ZKSCAN3, ZKSCAN7, ZMIZ2, ZMYM3, ZNF100, ZNF112, ZNF14, ZNF141, ZNF143, ZNF154, ZNF165, ZNF169, ZNF174, ZNF180, ZNF185, ZNF189, ZNF19, ZNF195, ZNF197, ZNF232, ZNF234, ZNF235, ZNF248, ZNF256, ZNF257, ZNF266, ZNF282, ZNF3, ZNF30, ZNF324B, ZNF331, ZNF334, ZNF345, ZNF346, ZNF350, ZNF382, ZNF385A, ZNF396, ZNF410, ZNF418, ZNF432, ZNF433, ZNF436, ZNF439, ZNF440, ZNF441, ZNF443, ZNF446, ZNF45, ZNF462, ZNF474, ZNF485, ZNF486, ZNF493, ZNF507, ZNF512B, ZNF518B, ZNF519, ZNF521, ZNF530, ZNF532, ZNF540, ZNF547, ZNF549, ZNF552, ZNF554, ZNF558, ZNF559, ZNF562, ZNF563, ZNF57, ZNF571, ZNF576, ZNF584, ZNF585A, ZNF586, ZNF597, ZNF606, ZNF607, ZNF613, ZNF615, ZNF616, ZNF618, ZNF624, ZNF652, ZNF653, ZNF654, ZNF665, ZNF69, ZNF701, ZNF703, ZNF71, ZNF738, ZNF76, ZNF764, ZNF765, ZNF77, ZNF776, ZNF793, ZNF805, ZNF808, ZNF814, ZNF816, ZNF829, ZNF836, ZNF839, ZNF844, ZNF850, ZNF879, ZNF891, ZNHIT6, ZRANB2, ZRANB3, ZSCAN12, ZSCAN18, ZSCAN20, ZSCAN23, ZSCAN25, ZW10, ZXDA, ZXDC
